Paper: PMC6535873
Source: Rummagene, which extracts columns of genes from supplementary tables. Genes are given as human symbols even where the study used another organism, and not in the table's order.

Column: 6179243.f1.docx-2-Cytokines_whose_level_was_significantly_higher_in_CD_patients_compared_to_controls
Caption: Supplementary Table 1: minimum and maximum detectable concentrations of analyzed cytokines detected by Milliplex® MAP Magnetic Bead assays. Supplementary Table 2: CD- and T1D-associated HLA-DR/DQ haplotypes in studied patients (deduced by genotyping data according to Ilonen et al. [35]). Supplementary Table 3: results of the comparison of cytokine levels between CD patients and control persons evaluated in patients' sera. Supplementary Table 4: results of multiple regression analysis (independent variables: CD and T1D diagnoses, age, gender, and season). Supplementary Table 5: ∗significant correlations between cytokine levels and markers for Tregs, DCs, and EV in the study groups  Click here for additional data file
Genes (8): CXCL10, IL13, IL15, IL17F, IL22, IL27, IL5, TNF

Column: 6179243.f1.docx-3-Dependent_cytokine
Genes (17): CCL2, CXCL10, IL10, IL13, IL15, IL17A, IL17F, IL1B, IL2, IL22, IL27, IL4, IL5, IL6, IL7, SERPINE1, TNF
